Gene lists read by software from the paper's tables and supplementary files (Rummagene). Names were converted to human gene symbols, whatever the organism studied; row order is not kept.

Genes (137): PANX1 CXCL5 GNG2 KLF6 N4BP1 SOCS1 TMEM140 BCL2A1 INSIG1 ARAP2 NFE2L2 RIGI BATF MXD1 EHD1 TPST1 IFIH1 LYN TLK2 TXNRD1 IFIT1 NABP1 PIK3AP1 PIM3 TRIM25 TNFSF10 GPBP1 IRF2 GADD45B SCO2 RNF19B HIVEP2 TRIM22 DUSP5 BST2 PELI1 LILRA3 TXN SLC1A3 IL15 SERPINB8 DTX3L MT2A APOL2 GTF2B TRIM5 IFIT5 ZNFX1 HERC6 ARL5B IL18BP PPP2R2A RNF144B CASP8 SP110 PIK3R5 IFI6 LAMB3 DYNLT1 GRAMD1A IFI44 NINJ1 HLA-E MAP4K4 SNX10 DDX60 NMI TNFSF15 STAT4 SERPING1 CALCOCO2 SUSD6 NBN HIVEP1 GK HERC5 NLRC5 ACSL4 TNFRSF4 CCL20 DUSP16 BTN3A3 GZMB FNDC3A NFKBIZ GBP4 TNFAIP2 B4GALT5 FPR2 SAMSN1 PNRC1 GPR137B CASP5 PDE4B TOR1AIP2 HLA-G PARP9 APOL1 GADD45A HELZ2 WTAP JAK2 FCGR1A GUCY1B1 SAMD9L XAF1 ARID5A GRINA TNIP3 FEM1C RELB CCL5 RIPOR2 STX11 TNIP1 SLAMF1 TNFAIP3 ISG15 PLEK ZFP36 TXNL4B OASL APOL6 SOD2 GNA13 C1GALT1 MT1E MCOLN2 CYRIA LCP2 IL18RAP IL1B LGALS9B VAMP5 RBCK1 DUSP1 SERPINB1
Column: NIHMS768271-supplement-supp_table2.xlsx-Sheet1-Adult_vs_Neonatal_Metagene_1
Caption: laboratory mice and neonatal humans, we applied GSEA with the ImmuneSigDB database of immunological signatures**2**

Genes (15): ADGRE1 MSRB1 CSF1 BACH1 NAPA SCARB2 MX1 CDC42EP4 RNF31 PPA1 CBR3 EXT1 NOD1 ATF3 CXCL2
Column: NIHMS768271-supplement-supp_table2.xlsx-Sheet1-Petstore_vs_Laboratory_Metagene_2
Caption: laboratory mice and neonatal humans, we applied GSEA with the ImmuneSigDB database of immunological signatures**2**

Genes (15): ACOT9 FBXO6 TOR3A PI4K2B PCGF5 RSAD2 RBM43 DAXX SLC15A3 CCRL2 STARD5 OPTN IL12RB1 TAPBPL PSMB10
Column: NIHMS768271-supplement-supp_table2.xlsx-Sheet1-Cohoused_vs_Laboratory_Metagene_1
Caption: laboratory mice and neonatal humans, we applied GSEA with the ImmuneSigDB database of immunological signatures**2**

Genes (12): STAT3 IL15RA SQOR MAP3K8 SOCS3 NAMPT ETS2 CASP4 GBP1 TNF RAB27A BCL3
Column: NIHMS768271-supplement-supp_table2.xlsx-Sheet1-Adult_vs_Neonatal_Metagene_1_1
Caption: laboratory mice and neonatal humans, we applied GSEA with the ImmuneSigDB database of immunological signatures**2**

Genes (13): IFI35 SLAMF7 PSME1 GBP6 EPSTI1 NT5C3A CD274 UBE2L6 TAPBP TRIM21 SP140 PARP14 ISG20
Column: NIHMS768271-supplement-supp_table2.xlsx-Sheet1-Adult_vs_Neonatal_Metagene_1_2
Caption: laboratory mice and neonatal humans, we applied GSEA with the ImmuneSigDB database of immunological signatures**2**

Genes (21): RNF114 CXCL9 TREX1 SAMHD1 SLC31A2 CXCL10 MOV10 RIPK1 IFITM2 CFB STAT2 IFI30 OAS3 OAS2 DHX58 LGALS3BP IFI27 CASP1 USP18 PARP12 PHF11
Column: NIHMS768271-supplement-supp_table2.xlsx-Sheet1-Petstore_vs_Laboratory_Metagene_2_1
Caption: laboratory mice and neonatal humans, we applied GSEA with the ImmuneSigDB database of immunological signatures**2**

Genes (32): IFITM1 IRF9 TDRD7 SP100 MYD88 STAT1 IRF1 EIF2AK2 CASP7 PLSCR1 IFIT3 GCH1 PSMB8 AIM2 BATF2 FAS IRF7 OGFR ADAR TRAFD1 PSMB9 MX2 GBP2 TAP1 PSME2 RTP4 WARS1 IFIT2 IFITM3 ZBP1 TAP2 GBP5
Column: NIHMS768271-supplement-supp_table2.xlsx-Sheet1-Adult_vs_Neonatal_Metagene_1_3
Caption: laboratory mice and neonatal humans, we applied GSEA with the ImmuneSigDB database of immunological signatures**2**

Genes (194): C1GALT1 DUSP5 MX2 PARP9 DUSP16 TRIM5 MYD88 IL18BP SERPINB8 HLA-E PIM3 FNDC3A GADD45A HELZ2 RTP4 SOCS1 GBP6 TAP2 IL15 PSMB9 NLRC5 PIK3R5 LCP2 IFIT1 TNIP3 IL15RA SAMSN1 HLA-G LYN CASP4 TXNL4B JAK2 NABP1 DYNLT1 PNRC1 MAP3K8 IFIT2 SLC1A3 NMI IFIT3 CALCOCO2 TPST1 BCL3 PPP2R2A IRF9 GNA13 NFE2L2 IL1B TMEM140 IFITM3 ARAP2 IL18RAP APOL1 LAMB3 SCO2 GPBP1 LGALS9B B4GALT5 OASL TXN MT2A ETS2 CCL5 GPR137B FPR2 RNF19B IRF2 BCL2A1 SQOR FEM1C PARP14 DDX60 SP100 TNIP1 SUSD6 AIM2 GADD45B TRIM21 ACSL4 IFIT5 MCOLN2 RIGI PLSCR1 CD274 PSME1 TDRD7 GBP1 BTN3A3 RAB27A CCL20 TAP1 TXNRD1 HIVEP1 TNF TRIM25 NAMPT IFI44 TRIM22 IRF7 GRINA EPSTI1 CASP8 EHD1 TAPBP GK ZNFX1 ARL5B HERC6 IRF1 EIF2AK2 SP140 NINJ1 CASP5 WTAP FAS OGFR FCGR1A TNFSF10 PDE4B PIK3AP1 WARS1 SP110 SAMD9L IFI35 BATF ZBP1 HERC5 SOD2 LILRA3 MAP4K4 TRAFD1 GBP5 IFIH1 NBN CYRIA TNFSF15 BATF2 SERPINB1 ISG20 KLF6 PSMB8 IFI6 VAMP5 APOL6 GTF2B MXD1 XAF1 SERPING1 ADAR GBP4 GZMB CXCL5 BST2 DTX3L TOR1AIP2 RIPOR2 N4BP1 SLAMF1 STAT1 NT5C3A TNFAIP3 DUSP1 PANX1 ARID5A SLAMF7 STAT3 RBCK1 RELB NFKBIZ PSME2 MT1E ZFP36 RNF144B SOCS3 STAT4 CASP7 GRAMD1A HIVEP2 GBP2 TNFAIP2 GUCY1B1 SNX10 PELI1 PLEK TLK2 ISG15 GCH1 IFITM1 APOL2 INSIG1 GNG2 STX11 TNFRSF4 UBE2L6
Column: NIHMS768271-supplement-supp_table1.xlsx-Sheet1_2-Adult_vs_Neonatal
Caption: related to innate and adaptive immune functions (Fig. 4c, extended data Fig. 3 and **supplemental data Tables 1**)

Genes (208): CST7 POLB BAZ2B ADGRE2 TMEM59 CUL4B BAZ1A STX3 SOS2 VDR PLXNC1 SLC6A6 HEY1 IL1R2 CDKN2D PRCP LITAF FFAR2 S1PR4 FLOT1 PHC2 KLHL2 HLA-A ARAP3 STK17B TLE4 DYSF NCOA1 MPPE1 SH3GLB1 MMP25 COTL1 RAB36 C5AR2 TNFRSF10C NDUFB3 CYP4F3 SELL KCNJ15 ZDHHC18 IFITM2 AGTPBP1 CLEC4E IFNAR2 NUDT5 GPSM3 LIMK2 MSRA CAP1 DENND5A SECTM1 PFKFB3 MME CFLAR RAB7A PPP4R1 PI3 REPS2 FAM53C S100P CHD1 GNG10 SNN MANSC1 RRP12 TNFRSF1A F2RL1 DHRS9 SLC12A6 DAZAP2 SAMD9 SYNE2 BLTP3B MAP3K3 CHSY1 ZNF473 PECAM1 CLTB MAP2K4 ADGRE3 XPO6 NEDD9 UBE2D3 ZNF200 CXCL6 VPS37B CYB5R4 MAPK1 EVI2B CXCL1 GSK3B PACSIN2 RARA DGAT1 MAP1LC3B FCGR3B CSAD HK3 DAPK2 ADAM8 IL1RAP SPI1 NIBAN1 RNF141 MGAM PKN2 NINJ2 DPEP3 MYO9B DENND3 YIPF1 XKR8 FCAR ACOX1 ADGRG3 LMNB1 APAF1 LRP10 TREML2 TRIM8 PTEN MCL1 TGFA ABCC5 SPTLC2 EVI2A WAS SIGLEC5 NQO2 BIN2 SEC14L1 ACAA1 SORL1 RAF1 SH2B2 DOCK5 MINDY1 MYO5A NDEL1 TM6SF1 OGFRL1 GNAQ HHEX LHX6 ZCCHC2 IMPDH1 HLX MEFV HAUS4 PADI2 PSTPIP2 ANXA3 FRAT1 BCL6 BASP1 SLC25A44 RGS2 CDC42EP2 HSPBAP1 NAB1 ATP2B4 NFE2 EIF4EBP2 GIT2 TMCC1 APH1B SIPA1L1 SLPI AGO4 AQP9 CREB5 SLC22A4 CEACAM3 ABHD2 TLR6 ZYX ELL MPZL1 E2F3 TLE3 ALOX5 BTN3A1 C1RL CTBS KRT23 CCPG1 CDA NFYA MMP9 OSTF1 SLA NRDC CEACAM4 GMIP FRAT2 TMX4 IMPA2 TCIRG1 FOSL2 RALB CXCR1 GNG5 H2AC6 SELPLG HAL CPPED1 FYB1 MTMR3
Column: NIHMS768271-supplement-supp_table1.xlsx-Sheet1_2-Unnamed_1
Caption: related to innate and adaptive immune functions (Fig. 4c, extended data Fig. 3 and **supplemental data Tables 1**)

Genes (202): FBXL5 IFI30 BID BEST1 S100A4 USP15 NACC2 NCF4 UPP1 CYP27A1 WDFY3 CTSD IRAK3 SDCBP USP3 VAMP3 SIGLEC9 P2RY13 LILRA2 ITGAX COQ2 SMARCD3 FLVCR2 SLC11A1 DUSP3 IL13RA1 CTBP2 NPC2 PTTG1IP SRGN ASAH1 CD300A ITGB2 GRN LTBR NCF2 CSF3R RTN3 TMEM127 SLCO3A1 DAPK1 RHOG ADAM9 MSRB1 SLC16A6 HCK ABCA1 SIRPB1 ATG7 LIN7A CD63 NAIP PYGL QSOX1 ADM TLR4 RAB32 ITGAM MBOAT7 FBP1 APOBEC3A S100A11 LYST GMFG SIRPA TRIB1 TNFRSF10B LHFPL2 ANPEP RNF130 LEPROT SLC31A2 EPB41L3 MACROH2A1 CPD CLEC7A G0S2 MYO1F RAB20 DSE LILRB2 PGD PLEKHO2 SYK FCGRT CTSS IGSF6 KIAA0513 CYP1B1 ATP6V1B2 NUP214 PRKCD CNIH4 SLC16A3 LAMP2 ATP6V0B IGF2R TIMP1 FCGR2A PSTPIP1 ALDH3B1 EFHD2 TYROBP DOK3 MARCO CASP1 NOTCH2 FGR ENTPD1 LAT2 PLAUR CTSZ MAFB TBXAS1 GM2A ACOT9 APOL3 SERPINA1 SAT1 FCER1G KCNJ2 ITM2B CRISPLD2 GLRX SLC15A3 AOAH HPSE KYNU TREM1 TIMP2 MEGF9 CSTA LY96 TALDO1 PXN NPL CEBPB KCNMB1 NFIL3 CHST15 BST1 VNN2 MNDA CD14 ACSL1 GAB2 PILRA CLEC4A ARHGAP26 ATXN1 BLVRA PTPRE CFP EXT1 TNFRSF1B HMOX1 CSF2RB ATP6V1A MCTP1 PICALM METTL9 BACH1 NAGK C5AR1 CEBPD CXCL16 IL1RN MFSD1 FPR1 SLC36A1 HSPA1A LAMP1 TNFSF13 GABARAP DPYD PISD CDC42EP3 TLR2 PLA2G7 CTSA RAB31 DUSP6 GCA IFNGR2 MARCKS TPD52L2 TMEM164 IFNGR1 TBC1D2 CD163 SEMA4A PTAFR LST1 DRAM1 RRAGD F5 RCBTB2 CCR1 HLA-F IER3 ABHD5 LILRB4
Column: NIHMS768271-supplement-supp_table1.xlsx-Sheet1_2-Unnamed_2
Caption: related to innate and adaptive immune functions (Fig. 4c, extended data Fig. 3 and **supplemental data Tables 1**)

Genes (136): SPDL1 BANK1 CD79A ZNF395 PJA1 E2F5 ZBTB5 PTPRCAP GOLGA8B RPSA ZSCAN18 CKAP2 NOC3L PNOC ZMYND8 RPL9 CYFIP2 SKAP1 PIP5K1B AEBP1 MTSS1 PHLPP2 CXCR5 ABCB4 PKIA ARHGEF18 RFTN1 NSUN5 SLC38A1 OSBPL10 HLA-DOB TUT4 POU2AF1 TRIB2 PARP1 MS4A1 MAGED1 SPIB HMGN1 SYPL1 RPS23 RPS14 SNRNP70 ANKRD36 GARRE1 FCER2 TLE1 LAMC1 PIK3C2B CD24 ATF7IP2 CCNB1IP1 TCL1A RPUSD2 BACE2 H4C3 LBH CLEC2D GGA2 TMEM156 IL16 LRBA HLA-DOA PRPS1 CR2 PPP3CC AFF3 ODC1 RPS5 AUTS2 USP9Y RPL28 CD19 LIG1 SPTBN1 PDCD4 VPREB3 CD72 FCRL2 LUC7L CD83 RASGRP1 TSPAN13 NUP88 BCL11A CHMP7 BACH2 ETS1 PWP1 RPS20 BLK GIMAP5 CD22 SLC25A38 SIDT1 ZNF571 GPR18 CD79B DDR1 RASGRP3 FAM3C WDR77 CDC25B GOLGA8A ESYT1 TRAF5 TSPAN3 TCF4 RPL35 CD81 TIMELESS SWAP70 ITM2C P2RX5 IRF8 DENND5B ITPR3 RPS27A TCF3 CD69 CBLB GNG7 RPL21 SPOCK2 RRAS2 CD47 FCMR RAB30 ISCA1 EIF4A2 LY9 TENT5C SLC2A1 MAP4K1 USP6NL PTPRK
Column: NIHMS768271-supplement-supp_table1.xlsx-Sheet1_2-Neonatal_vs_Adult
Caption: related to innate and adaptive immune functions (Fig. 4c, extended data Fig. 3 and **supplemental data Tables 1**)

Genes (233): MIF ST13 NSMCE1 AP3M2 CD6 DENND2D LDHB DPP4 ZBTB25 VIPR1 ICOS CCND2 SMC4 SERTAD2 BCL11B FOXO1 TNIK SIRPG SLC11A2 VKORC1 EIF4B SH2D1A TNFRSF25 ITPKB DKC1 DSC1 TFRC EEF1B2 PKD1 APEX1 ACYP1 ADD1 SATB1 CD3E CCR7 SESN3 CARMIL2 RAB3IP TOP2B RGS10 ALS2CL GPX7 GAL3ST4 NOP53 UBE2E2 ITM2A CD248 MALT1 AK5 ALDOC RPL8 CD3G SOD1 STK26 RPL23 GNL3 KAT2A CD3D ITGAE EPHX2 TIMM9 UBASH3A TTC3 RPS10 FAM117B KMT2A GRAP NR2C1 HAGH SESN1 CD247 DPH5 ERGIC3 NOSIP PASK DYRK2 HIGD2A ST6GAL1 TNFRSF10D RAPGEF6 ZNF32 RPL12 LRRN3 RPLP1 ITK HOOK1 RPLP0 EVL CD2AP MCUB SF3A2 CD7 APBA2 NET1 RPL36 NUCB2 SIGIRR RACK1 KBTBD11 STAMBPL1 EEF1G PLSCR3 CDCA7L MAL GPA33 EEIG1 IL7R SSBP2 EDAR RPL31 PLEKHA1 FBL RPS12 AIP ZAP70 DTX1 RPS3A RPL27 ART4 GPATCH4 FHIT EEF2 SPINT2 PLAG1 EIF3E CD96 MPP1 PDE9A MLLT11 RPS3 ABLIM1 DGKA TOX MAN1C1 ANKRD55 TBC1D4 RPL6 FAM78A PEBP1 GATA3 RPS6 LANCL1 EPHA1 LTB DNAAF10 MYB PIK3IP1 RPL13 RPL24 PLCG1 PCCB RPS25 SFXN2 UXT LEF1 NOG NELL2 CD27 GAR1 IL11RA RPL22 RPL5 TMEM63A FASN ADGRG5 PLAC8 LTBP3 FAM171A1 ZNHIT6 TBCEL RPL19 PAFAH1B3 MTHFD1L TOMM20 WDR75 RPS2 RETREG1 BCKDHB PRKCA BAG3 RPL18 RPL3 DNTT GPR146 EIF4A1 OSBP2 MYC LDLRAP1 FLT3LG KLHL3 ASXL1 CDR2 RPS19 NPM3 AGMAT RSL1D1 EIF3H CD5 TXK BDH1 ID3 DNAJB2 TCF7 SCMH1 LYRM4 RBM38 MFHAS1 IKBKE DDX21 CCDC28B DHPS P2RX4 RPL23A EIF3D ITGA6 CYLD SH3PXD2A PCED1B WDR6 QTRT1 MDN1 CXXC5 SCML1 RPS9 RPL4 MYCBP2 BZW2 ADARB1 ZNF512B TTC27 SLC16A10 RPL10A IMPDH2
Column: NIHMS768271-supplement-supp_table1.xlsx-Sheet1_2-Unnamed_4
Caption: related to innate and adaptive immune functions (Fig. 4c, extended data Fig. 3 and **supplemental data Tables 1**)

Genes (385): MTO1 STRAP SUCLG2 XPO1 AHSA1 ARPC5L AURKA COPS3 PSMD14 TFDP1 RAD51AP1 EXO1 AKR7A2 WDR36 INTS7 ZWILCH FTO SLC25A17 MCM6 CLIC4 EZH2 PDHA1 HSPD1 SUPV3L1 RABGGTB XRCC6 CDK6 HINT1 SYNCRIP PSMB2 NDUFA9 MAK16 IMP4 ERCC2 EIF2S1 EIF4G1 NHP2 CSE1L NAP1L4 MRPL34 OSBPL3 RPL26 MRPS12 NASP MCM10 MRPL12 UBE3C SLC7A5 TFB2M SLC7A1 LSM4 TMEM109 RPA1 PPRC1 PIM1 NDUFB8 ELAVL1 AKAP1 POLR1D SLC4A7 EIF3B TTC4 AKR1B1 MRPL23 PRDX1 CKS2 SNRPA1 GLO1 BUB3 NARS1 RUVBL1 NUTF2 CCNA2 MAP3K4 ZNF706 DDX1 LARS1 SEH1L RAD50 RAN MAT2A ATIC TUBB6 MCM3 TMEM97 EIF3A IARS1 ABCF2 POLD1 YARS1 LMNB2 TMEM147 TRIP13 RBBP7 CCT6A HDAC1 MRPL46 HSPE1 ZFYVE21 DNAJC9 SAMM50 PCMT1 ATP5F1B CEBPZ IDH3A NOLC1 MRPL39 CLSTN1 DDX18 DDX31 HDAC2 MKI67 CYC1 CLNS1A LIG3 DRG1 ARMC1 DAP3 PPM1G CDT1 WDR12 UTP4 GSPT1 SKIC8 KNTC1 MCM5 NUCKS1 VGLL4 VDAC1 PXMP2 GPN1 NOL7 REXO2 TIPIN MLH1 PHB2 AGPAT5 OPN3 CDCA4 CCT4 RANBP1 GEMIN6 EPRS1 ALDH18A1 NDUFAF2 FOLR2 PSMB6 POLR2H AIMP2 PFKL NOL11 UBE2N TRMT1 ENOPH1 TSEN2 MTHFD1 ATP13A1 ATP8B4 GGCT CDC20 NUBP1 MCM7 SOX4 MARCKSL1 RPS16 HSPA9 ZC3H14 MLEC IFRD2 ELAC2 MRTO4 SSRP1 H2AX LYRM2 DPP3 NOP2 EBNA1BP2 AP2B1 PEA15 SMC2 RRP15 RANGAP1 GINS2 SF3A3 CCT7 ABCF1 EIF3M TUBB MRPS33 DTL HNRNPAB HMGXB4 CTSH TRIM28 NEFH TP53 CHCHD4 SSR4 EXOSC7 LRRC8D PRIM1 STOML2 LRPPRC MRPL4 AK2 DNMT1 FH SUZ12 SHMT2 MCM4 YBX3 BCL2L1 LARP1 SNRPB TARS1 PIN1 SRM STIP1 PRPF31 MDH1 MBD3 PSMD1 CSNK2B MRPL22 SLC25A3 UQCRH EIF3L AHCY ZZZ3 RAD23A DRG2 MRPL11 PRDX2 SNRPF RUVBL2 EIF3I LTA IMMT PSMC5 MRPL35 FDX1 AFG3L2 BYSL OGFOD1 FEN1 NUP205 RRP1B RPL13A MRPS15 BUD23 NDUFAB1 CAD PAICS PSMG1 PDCD5 PUS1 KLHDC4 MGST3 BANF1 TUBG1 RPS4X C1QBP PRPF19 FASTKD4 HCFC1 PSMG2 FANCE BLMH SNRPD3 CDK4 EXOSC5 HSPA8 ENO1 MRPS31 TUBA1B R3HDM1 UTP11 PSMD7 EIF4A3 DHFR LSM2 CLPX GLRX5 MTAP RFC4 EIF3F PRPF4 PRMT1 CHEK1 PTTG1 RNH1 SQLE NUP93 SNRPA UFC1 MCM2 XPO7 DHX15 IL21R EIF2B1 EIF3J NELFCD METAP2 KIF20B PPAT CCT3 MRPS7 LPIN1 MRPS2 BCAT2 TCF12 DCTPP1 IARS2 RXYLT1 NUP107 PFAS MYO19 PCNA STARD7 RPL11 GTPBP4 PUS7 ELOVL6 API5 POLE3 CTPS1 NUP85 TOMM40 SLC1A5 GNL2 MRPS35 RRS1 NMT1 NDUFA8 NDUFA7 CCT2 PSMA1 SSBP1 PUM3 CCT8 POLR2G YBX1 ATP5F1A ANP32B PA2G4 HLA-DPA1 CTNNAL1 TIAM1 IL27RA GSTP1 POLR2D DONSON PRC1 DPH2 NUDC IDH3B CYB5A PHF10 CHD1L NDUFB2 NAT10 NUP37 RRM1 SNRPG AIFM1 MTX2 OPTN NUP133 TOMM70 PARP2 MRPL17 PABPC4 NUP155 VARS1 NME1 MTREX CENPM CDK2 ABCE1 HDHD5 NOC2L SUMO3 FARSA GUSB GRSF1
Column: NIHMS768271-supplement-supp_table1.xlsx-Sheet1_2-Unnamed_5
Caption: related to innate and adaptive immune functions (Fig. 4c, extended data Fig. 3 and **supplemental data Tables 1**)

Genes (168): SGO1 AQP9 TK1 CARHSP1 FGR CDKN2C SLC15A3 IL18R1 EBI3 YBX3 MXD1 FPR2 CEMIP2 TNFSF14 GNA15 PYGL TIAM1 OSBPL3 SMPDL3A EHD1 PLK1 LXN EMP1 ASS1 TNFAIP3 PIK3CG GPR83 GLRX KIF23 MMP14 LMNB1 KLRG1 GNG10 SLC39A4 RAD54L RNF14 RORA SPAG5 SLC66A3 ANXA2 CCL5 RRBP1 DHRS1 IFNG HP XPNPEP1 NDRG1 CD68 TNFRSF17 GZMK GGT1 RILPL2 ASF1B ARSB FKBP2 ADAM8 GBP6 SURF4 CDCA8 BUB1B TSPO CDCA5 MYBL2 GCNT1 ANLN IL1RN GNPDA1 ITGAM ICOS CD48 DBI CISH TBX21 PYCARD TM6SF1 PLCB4 CDCA3 TKT PRC1 RAB8B INCENP AURKA BATF LITAF S100A4 MCM5 TXNDC12 FOXM1 RYK LGALS3 TFDP1 S100A13 BIRC5 CDC42EP3 CCNF ANXA1 FHL2 IER3 INPPL1 TOP2A CDKN2D RNASE4 HMGB2 KIF15 TLR6 NUPR1 KIF22 CCR5 ACOT7 RRM2 NCF4 XDH METRNL AGRN CITED2 SLAMF1 VIM CAPN2 SOCS2 BSCL2 DAB2IP ICAM1 XBP1 SLAMF7 HIP1 GABARAPL1 CEP55 ENDOD1 FBP1 DENND5A F2R HASPIN ID2 SOAT2 FIGNL1 IL18RAP CENPN CAPNS1 ANXA4 SEMA4A LGALS1 CX3CR1 PBK POMP CDKN1A SRGN DAPK2 SEC14L1 CDC20 MMP9 PLA2G10 SNX10 NCAPH FGL2 MAD2L1 S100A11 CRIP2 PLAC8 GSTT1 PRDX4 PGLYRP1 CORO1C NUDT4 TIPIN RBM47 SLC7A7 ICA1 LAMP2
Column: NIHMS768271-supplement-supp_table1.xlsx-Sheet1_2-Petstore_vs_Laboratory
Caption: related to innate and adaptive immune functions (Fig. 4c, extended data Fig. 3 and **supplemental data Tables 1**)

Genes (80): GCH1 MOV10 STAT3 MX2 MYD88 GBP1 SOCS3 RIPK1 MX1 ZBP1 BATF2 RNF31 SLC31A2 CSF1 IRF9 TAP2 GBP5 EIF2AK2 BACH1 RNF114 TAP1 AIM2 WARS1 PSMB8 GBP2 PLSCR1 NAMPT NAPA IL15RA ADAR CXCL10 IFIT2 IFI30 NOD1 OAS2 PPA1 IRF1 EXT1 PARP12 OGFR ETS2 BCL3 TRAFD1 MAP3K8 LGALS3BP CBR3 IRF7 DHX58 SP100 IFITM1 IFITM3 ADGRE1 CASP1 PSME2 CXCL9 TNF STAT1 FAS USP18 MSRB1 CFB RTP4 SQOR PSMB9 TREX1 CASP4 CXCL2 CDC42EP4 IFI27 CASP7 SAMHD1 OAS3 SCARB2 ATF3 IFITM2 TDRD7 RAB27A PHF11 STAT2 IFIT3
Column: NIHMS768271-supplement-supp_table1.xlsx-Sheet1_2-Unnamed_7
Caption: related to innate and adaptive immune functions (Fig. 4c, extended data Fig. 3 and **supplemental data Tables 1**)

Genes (102): IL24 CD69 CD37 CR2 CSNK1G3 VPREB3 CLEC2D TCF4 P2RY10 ARGLU1 MBD4 RASGRP3 RPS12 ETS1 FCMR RRAS2 EIF4A2 EEIG1 BLK PRKD2 POU2AF1 TSC2 PTPRCAP MEF2C CD47 ATF7IP LTB RPL28 LUC7L GPRASP1 PRDM4 RPS6 H4C3 RBM26 PHTF2 CD22 PLEKHA2 IRF4 CXCR5 MMD RASGRP1 TRAF5 CCR6 POU6F1 CD19 IL2RG PDLIM1 TRIB2 TNFRSF13B BIN1 CXCR4 CD83 PAIP2B SWAP70 CD200 NOC3L SNX2 ITM2A ATP8A1 PARP1 PPP3CC PRKCB QRSL1 COBLL1 STAP1 ISCA1 ARID5B PKIG ABLIM1 SAV1 CD79B ARHGEF18 USP6NL PDCD4 FCHSD2 H2BC9 RPL22 SPIB BCL7A RPS25 ATM PRKACB ITPR1 ITPR3 DDR1 MS4A1 SHMT2 RPS5 BLNK NSUN5 ARHGAP25 LRBA BCL2 GPR18 RABEP1 BCL11A NUP88 BACH2 LBH ADD3 NPM1 ZHX2
Column: NIHMS768271-supplement-supp_table1.xlsx-Sheet1_2-Laboratory_vs_Petstore
Caption: related to innate and adaptive immune functions (Fig. 4c, extended data Fig. 3 and **supplemental data Tables 1**)

Genes (238): MGA HEATR1 RPUSD4 SERBP1 IL16 HTATSF1 ALKBH7 LAS1L FPGS NSMCE1 PARP8 CEP68 EXOSC10 TMEM208 MBNL1 TMEM108 DTWD1 EEF2 NUP133 RRP15 VEZF1 WDR74 EIF3F TMEM42 UBR7 CD96 POLR1C KCTD14 DRG2 POLD1 MRPS30 RAE1 TRMT10C ZNHIT3 COX10 EMC6 CBR1 STX1A ATP5MC2 PRPF6 PARP2 ITGA6 MRM3 H1-2 CNOT2 YPEL3 RUVBL1 MAPK1 BAG5 TGIF1 GEMIN6 ZMYND11 SAMD3 SS18 EIF3I HMG20A TIMM13 RMND1 RPS19 DDX52 RPS16 CRBN BAHD1 BZW2 CLNS1A UBE3A NPM3 PDRG1 MEN1 RPL35 CLK4 POLR1D FGFR1OP2 CDCA4 CCT6A LPIN1 CD180 TRIM28 ILKAP RRP9 PHF14 MRPL22 FXN BOLA2 NOB1 TMEM71 KHDRBS1 PAPOLG ZNRD2 POLR3E EEF1B2 IARS1 KLRK1 RPL19 IBTK MACO1 ITK RPL39 PRPF19 CLIC4 RPL31 GNPDA2 HDAC2 MAT2A ARHGEF3 MRPL12 MRPL46 SF3A3 EEF1D IMP3 NKRF TAF3 RPS4X STARD7 RPL13A EIF3G EIF1B RPS14 DDX46 TTC4 SLC25A36 POLG2 USE1 SLC4A1AP CHCHD4 HSPE1 EIF2B4 WDR77 RUVBL2 PTGR3 CSTF1 DBR1 EXOSC5 RPL27 TTC33 HSP90AB1 SERINC3 TRAF1 RASA2 RPL29 GYPC UBE3C GTPBP4 PIP4P2 MTREX FRAT2 SKIC8 TRMT1 TOMM22 MTAP GNL2 HNRNPH1 VPS16 SEH1L RPS10 PUS3 DGUOK SUPT3H STRAP RPL9 JMJD6 TXNIP H2AC25 TTC27 UGCG TAF15 UTP4 JAGN1 MYCBP2 DCP1A MRPL49 QTRT1 IPO4 RPL30 NFRKB NDUFS7 XCL1 CD81 ABCF2 BCLAF1 PLA2G12A ALDH18A1 NUP160 TMEM70 FBXO21 TMEM177 PRKAG2 TFB1M FAM120B SETD2 OAT IL21R EML4 NFX1 PPCS THAP4 PRR3 RPS3A USP16 ANAPC5 KTI12 TSC22D3 UCHL3 ICAM2 EARS2 MTFMT SIDT1 WDR75 POLR1H PIK3IP1 EIF3D NR1D2 AMMECR1L UQCRC2 FBXO32 DNAJA3 MAF1 POLR2E RDH11 PUS1 POLR1E ITFG2 DRG1 TTC13 VKORC1 GPR171 VPS37B TMEM209 RPL7A HSD17B8 NSFL1C PRPS2 EEF1G GNPTG EIF2B5 RPS15A RPL4 DAG1
Column: NIHMS768271-supplement-supp_table1.xlsx-Sheet1_2-Unnamed_9
Caption: related to innate and adaptive immune functions (Fig. 4c, extended data Fig. 3 and **supplemental data Tables 1**)

Genes (121): FNTB CCND2 MTSS1 ICE2 SIAH1 DNAJC7 FOXP1 EPHX1 RNF144A ART4 PTK2 RAMP1 RAPGEF6 TRAT1 POU2F1 TCF7 DAPL1 ELOVL5 SEMA4B ACTN1 RAB3IP KLHDC1 ZEB1 TNRC6C KRABD3 ABCD3 CCR7 SLC11A2 BDH1 BCOR XKRX PACSIN1 ADCY6 CNR2 POLI USP28 TIMM9 ID3 CRLF3 GPATCH4 RAB6B LRIG1 DPP4 N4BP2 TAGAP ABTB3 PRDX3 TBL1X PARP6 PRMT3 IFT80 RPS3 SSBP2 RNF167 ST6GAL1 IL6ST AMPD1 BRWD1 SESN1 RPS26 BTLA IL27RA IGFBP4 SATB1 METTL8 TLR1 GALNT10 SLC6A19 RETREG1 NSG2 PLEKHG2 ITGAE PATJ ALS2CL BCKDHB CEP97 PCBP1 PITPNM2 GRAP2 PWP2 EIF4B PDK1 CD55 RPL18 NEDD4L ELP3 SIPA1L1 FOXO1 SLC12A7 EIF4A1 HDAC7 LEF1 LRRC1 TTC3 DGKA NLK RGS10 MDN1 RPL36A SREBF2 PELI1 TPCN1 STT3B ZNF318 SELL MGRN1 RREB1 PCGF6 TMIE PLCB2 SCML4 CHD4 IL7R F2RL1 RALGPS2 MPPE1 CARMIL2 TUBB DDC ARV1 TP53
Column: NIHMS768271-supplement-supp_table1.xlsx-Sheet1_2-Unnamed_10
Caption: related to innate and adaptive immune functions (Fig. 4c, extended data Fig. 3 and **supplemental data Tables 1**)

Genes (81): SP140 TAP2 STAT2 RSAD2 CXCL9 PSME1 TOR3A SLC15A3 USP18 PI4K2B IFITM2 EPSTI1 TRAFD1 FBXO6 ZBP1 IFIT2 CFB WARS1 CD274 RNF114 IRF1 PSME2 CXCL10 PHF11 IFITM3 STARD5 RTP4 PCGF5 MOV10 BATF2 TREX1 UBE2L6 IL12RB1 SLAMF7 GBP6 LGALS3BP DAXX STAT1 IFI27 SP100 TAP1 TAPBP TRIM21 OGFR CCRL2 ACOT9 GBP5 MX2 PSMB8 TDRD7 IFITM1 FAS AIM2 CASP7 DHX58 OAS2 IFIT3 ADAR CASP1 RIPK1 PSMB10 PLSCR1 MYD88 EIF2AK2 PARP12 TAPBPL IFI30 GCH1 PSMB9 NT5C3A PARP14 SLC31A2 IRF9 SAMHD1 IRF7 RBM43 ISG20 IFI35 OAS3 OPTN GBP2
Column: NIHMS768271-supplement-supp_table1.xlsx-Sheet1_2-Cohoused_vs_Laboratory
Caption: related to innate and adaptive immune functions (Fig. 4c, extended data Fig. 3 and **supplemental data Tables 1**)

Genes (173): ANXA2 TUBB6 LDHA IL1R2 IL18R1 SOD2 PGLYRP1 GRINA CASP4 ATOX1 ANXA1 HMGN3 LGALS3 FURIN S100A6 FLOT1 TIAM1 NFKBIB LGALS1 IFNG GLIPR2 CDKN2D MXD1 RGS1 CAMP CDKN1A CEBPB NECTIN2 MRPL52 SRGN EBI3 CD14 CHI3L1 TSPO PLAUR DENND5A ALAS1 CD177 CEMIP2 SOCS3 NIBAN1 TMEM205 TREM1 SMPDL3A AIF1 FGL2 NAMPT ITGA5 SOCS2 BATF USP15 GADD45G PKM ALOX5 SPAG5 TNFSF14 IL18 IL13RA1 EMP1 LMO4 ARG2 TLR6 NCF4 HP NRP1 E2F1 LTF LCP2 CLEC7A PLA2G7 KLRG1 NUPR1 SAP30 TGFBI CCL5 C5AR1 GPR137B RRBP1 FPR2 MLKL IL1B MPP1 PPA1 HK3 LBP STAT3 BCL3 AMBP ASNS UPP1 CXCL2 JAK3 MARCKSL1 SMPDL3B STK39 WIPI1 SNX10 BCL2L1 MEFV ADORA2B PTPN1 TGM2 TNFAIP3 MARCKS CTSC AGRN KDR RNPEP H1-2 ACSL1 SOAT2 AOAH UBE2F S100A11 MMP9 IL18RAP NFKBIZ TLR2 TRPM2 S100A9 CSF3R SLC2A6 ANXA3 C3 CLEC4E TNFAIP2 IER3 BST1 LCN2 ACP2 GLRX PSMA5 EHD1 F10 HMOX1 ADIPOR1 TFRC CXCL1 FGR ATF3 TPST1 SLCO3A1 MSRB1 EIF6 ATP6V1E1 TYROBP INHBA TMEM176B MMP14 GPR84 AQP9 HIF1A S100A8 ICAM1 TIMP1 LRG1 PYGL IL1RN FPR1 SLC31A1 S100A4 ICOS ACOT7 PSMB2 HLX CISH IL18BP ID2 ORM1 STAT5A NCF1 MRPL20 UCK2
Column: NIHMS768271-supplement-supp_table1.xlsx-Sheet1_2-Unnamed_12
Caption: related to innate and adaptive immune functions (Fig. 4c, extended data Fig. 3 and **supplemental data Tables 1**)

Genes (156): PJA1 PHF21A RRP15 DGKA TFAM IL7R CEP164 RAB3IP ABTB3 PTCD3 ENTPD5 STT3B PARP2 MDN1 ZBTB33 POLR3B PDCD2 GNL3 PDLIM1 PKD1 B3GNT5 IL27RA IARS1 HIRIP3 BTLA CD247 TTC27 GPATCH4 BCKDHB SMUG1 SLC22A5 MRPL35 IL16 TTC13 SPATA6 ELMO1 AQR INPP5E EIF2B5 RAMP1 RABEP2 TUSC2 RACK1 POU6F1 ABHD8 MRPS18B PRMT3 SH3KBP1 MTAP MBP RPS7 TCOF1 QTRT1 SEC11A MRPS31 NFATC3 ZMIZ2 RXRB RPS3 REV1 TRIAP1 ACD ARHGAP15 BZW2 CNP IVD RPS6 UTP11 EIPR1 RALGPS2 SUV39H1 EEIG1 CRTAM DNAJC7 ITGAE ABLIM1 KLHL6 IL6ST TRAF5 SCML4 LEF1 DHX30 RPS19 RAE1 TCF7 TIMM9 SETX FGF13 HSPD1 TAPT1 REXO1 HDAC2 TBXA2R SELL FAM162A PPP1R13B RNF145 PDE4DIP MAPDA TBC1D10C ICAM2 RGS10 IL6R APPL2 CCND2 COMMD8 SATB1 FNTB RFC3 ADI1 DNAJB1 POLR3G ITPR1 CTPS1 PLA2G12A LYAR POLR3E RPL13A SLC11A2 CSE1L MAP3K1 ANKRD10 EPHX1 LAT CDT1 KYAT1 DGKZ CCM2 FKBP4 BOP1 VPS16 PWP2 LDB1 TLE4 IMPDH1 SIDT1 YEATS2 PRMT5 DBR1 NUDT6 GALNT10 NDOR1 PIAS2 TUT4 NSG2 IMP4 EVL RPS4X FOXP1 LMNB2 ZEB1 TRMT1 PSIP1 DNAJA3 RBM19 ARMCX2
Column: NIHMS768271-supplement-supp_table1.xlsx-Sheet1_2-Laboratory_vs_Cohoused
Caption: related to innate and adaptive immune functions (Fig. 4c, extended data Fig. 3 and **supplemental data Tables 1**)

Genes (178): MYLIP TSC22D3 PIK3IP1 KLHL14 TXNIP QRSL1 SNX2 N4BP2 DIDO1 GABARAPL1 RRAS2 PHTF2 CCR7 MBNL1 TOB1 GPRASP1 MYH9 CD19 SLC46A3 TRAK1 ALS2CL RASGRP2 RASGRP3 HUWE1 INPP5F DTX1 LY86 FCGRT CD28 CR2 KIF21B PECAM1 UBL3 SON IRS2 BIN1 DMAC2 TRIM11 TTC17 CD74 RAPGEF6 YPEL5 TEC TSC22D1 BCL2 ATP10D MS4A1 BCL6 CD37 SPIB ARHGEF18 MCL1 RNF167 LAT2 CCDC137 PRKCB EEF2K FOXO1 PATJ SMC6 ARID5B NACA IFNGR2 ST6GAL1 CD55 CLK4 PKIG ARHGAP45 CBX7 VAMP2 TRIB2 UVRAG TTC5 CXCR5 CD83 PHF6 BTG1 SKIL FGD2 STAU2 ATP1B3 KLHDC1 TLN1 RUFY1 VPS37B TNFRSF13B ITK TCF25 PELI1 EIF4A2 FCMR PHC1 JADE1 ELF1 KLF6 DYRK2 CHMP7 TK2 DMTF1 KLF2 BRWD1 PRKCZ SORL1 LTA RASGRP1 PEA15 STAP1 MTSS1 P2RY10 POU2AF1 ARHGAP4 ITM2A MYO1C LY9 DPP4 PIK3R1 PLEKHA2 PDK1 SYK CCDC59 AKAP9 ZFP36L1 ADD3 MMD CLEC2D CCR6 CBLB PCMTD2 PARP8 SNX30 KLF7 TSPAN32 WIPI2 KRTCAP3 CD22 SESN1 MYSM1 CNOT2 RNF44 BLNK FOXJ2 NSD1 HDAC5 BACH2 SLC2A3 CXCR4 TGFBR2 MBTD1 MYCBP2 IL24 SEMA4B ENTPD4 CLK1 CD40 SNN ABCG1 PER1 PIGL CD79B UGCG ATP2A3 BBS9 FYCO1 CRTC3 RMND1 BLK CBL LONP2 GPR18 DUSP2 PLCL2 HES1 SIGIRR CD69 ATP1B1 NXF1 LTB KYNU
Column: NIHMS768271-supplement-supp_table1.xlsx-Sheet1_2-Unnamed_14
Caption: related to innate and adaptive immune functions (Fig. 4c, extended data Fig. 3 and **supplemental data Tables 1**)

Paper: PMC4871315
